Paper: PMC12096145
Gene lists read by software from the paper's tables and supplementary files (Rummagene). Names were converted to human gene symbols, whatever the organism studied; row order is not kept.

Column: JMV-97-e70412-s001.docx-2-Gene
Genes (20): TGFB1, RSAD2, IFNG, IFIT1, IDO1, TNF, ACTB, CD86, NOS2, IFIH1, IL1B, IFIT3, IL10, MRC1, CD163, IFNB1, CD80, IFIT2, OAS1, IL6
